Paper: PMC13738135
Source: Rummagene, which extracts columns of genes from supplementary tables. Genes are given as human symbols even where the study used another organism, and not in the table's order.

Column: v1.xml-Table_2-Gene
Genes (11): ACVR2A, BAX, BCL9L, EIF2B3, KRAS, PRDM2, RGS12, RNF43, SETD1B, TCF7L2, UBR5

Column: mmc2.xlsx-ST2_Mut_Sig-Anto-Supplementary_Table_2_Association_between_the_cosmic_molecular_signatures_and_Anatomical_location
Genes (15): BRAF, KRAS, LZTR1, NRAS, PSMD1, PTPN11, RAF1, RPS13, RPS15, RPS16, RRAS2, SOS1, SOS2, SP7, SP8

Column: mmc2.xlsx-ST3_Driver_gene_mutation-Supplementary_Table_3_List_of_genes_from_our_tumour_cohort_N_133_that_matched_with_the_197_driver_genes_of_the_Global_Genomic_Landscape
Genes (133): ACVR1B, ACVR2A, AKAP9, ALK, AMER1, ANK1, ANKRD11, ANO2, APC, AR, ARID1A, ARID1B, ARID2, ASIC5, ASXL1, ASXL2, ATM, AXIN1, AXIN2, BAX, BCL9, BCL9L, BCOR, BIRC6, BMPR2, BTRC, CASP8, CCR7, CDK12, CDKN1C, CHD2, CLUH, CNTNAP2, CREBBP, CSMD3, CTNNB1, CUL4A, EIF2B3, ERBB3, ERBB4, FAT3, FAT4, FBN1, FBXW7, FGFR2, FKBP9, FOXP1, GNAS, GOLGA5, GPNMB, GTF2IRD2, HLA-A, HLA-C, IDH1, IL7R, IRF1, KMT2B, KMT2C, KRAS, LCP1, LMTK3, MAP2K1, MAP3K21, MET, MGA, MITF, MLF1, MSH2, MYH11, MYO10, NBEA, NCOA1, NF1, NIN, NLRC5, NR4A3, OLIG2, PAN3, PDE4DIP, PIK3CA, PIK3R1, PLK1, PLXNB2, POLE, POLG, POPDC3, PPP2R3B, PPP6C, PRDM16, PRDM2, PRKCB, PTPN11, RASGRF1, RET, RGS12, RNF43, ROBO2, RUNX1T1, SACK1B, SAP130, SETD1B, SIN3A, SMAD2, SMAD4, SOX9, STAG1, SUZ12, TAF15, TAP2, TBC1D8, TBK1, TCF12, TCF3, TCF7L2, TET2, TGFBR2, TGIF1, THEMIS, TNRC6B, TOP1, TOP2B, TP53, TPTE, TRIM24, TSC1, UBR5, WFDC1, WNK2, ZBTB7A, ZC3H13, ZC3H4, ZFP36L2, ZNRF3

Column: mmc2.xlsx-ST4_Driver_gene_vs_Survival_an-Unnamed_1
Genes (20): ANO2, APC, AR, ARID1A, BCL9, CHD2, CNTNAP2, EIF2B3, FAT4, HLA-A, LMTK3, MSH2, NF1, NIN, PRDM2, RET, ROBO2, SMARCB1, TCF3, WNK2

Column: mmc2.xlsx-ST4_Driver_gene_vs_Survival_an-Unnamed_7
Genes (26): ACVR2A, ALK, AMER1, ANK1, ANKRD11, ARID2, AXIN1, BIRC6, CDK12, CREBBP, CSMD3, HLA-C, KMT2B, MYH11, PDE4DIP, PLK1, PLXNB2, POLE, POLG, RNF43, SACK1B, SETD1B, TAP2, TBC1D8, TCF7L2, TP53

Column: mmc2.xlsx-ST6_Recurrent_Mutns-Supplementary_Table_6_Genes_with_recurrent_Mutations_in_our_tumour_cohort
Genes (47): AKAP17A, APOH, ARSH, ASMTL, BANF2, BCLAF1, C1QTNF9, CATSPER2, CD99, CELSR1, CEP350, CES1, CGB1, CSPG4, DDX31, DENND2C, DNAJC25, ESPNL, EVC2, FAM86B1, FAM86B2, FFAR3, FOXD4, IL22RA2, IRF2BP1, IRS2, KIAA1217, KLHL30, LBR, LOXL4, MCM2, MXRA5, NACAD, NHLRC2, NUTM2G, OR2T34, OR5B21, PAPSS1, PDCD2, PKHD1, SERPINB4, SPATA31F1, SS18, TTN, UGT3A1, YIPF3, ZNF664

Column: mmc2.xlsx-ST7_Frequency_of_top_Drivers-Supplementary_Table_7_Comparison_of_the_top_genes_with_recurrent_mutations_from_the_Global_Genomic_landscape_to_data_from_our_tumour_cohort
Genes (10): ACVR2A, APC, ARID1A, BRAF, FBXW7, KRAS, PIK3CA, RNF43, TCF7L2, TP53

Column: mmc2.xlsx-ST8_Indel_hotspots-Supplementary_Table_8_Indel_hotspots_at_oligonucleotide_repeats_were_selected_for_the_detailed_analysis_of_evidence_to_support_driver_status
Genes (6): BAX, EIF2B3, PPP2R3B, PRDM2, RGS12, UBR5

Column: mmc2.xlsx-ST9_12_Indel_hotspots-Supplementary_Table_9_Hotspot_mutations_unique_to_our_tumour_cohort_not_reported_by_global_landscape
Genes (11): ACVR2A, ANKRD11, APC, KMT2B, MGA, RNF43, ROBO2, SETD1B, TCF7L2, UBR5, ZNRF3

Column: mmc2.xlsx-ST10_Indel_hotspots_in_our_coho-Supplementary_Table_10_List_of_top_10_Indel_hotspots_unique_to_our_tumour_cohort_not_identified_in_Global_landscape
Genes (9): ABCC4, ABCC5, ADAMTS18, ADAMTSL4, LIAT1, PDS5B, RPL22, WDTC1, XYLT2

Column: mmc2.xlsx-ST14_Validn_previous_driver-Supplementary_Table_14_List_of_genes_classified_as_drivers_as_reported_in_other_studies_of_CRC
Genes (963): AAAS, AARS1, ABCA10, ABCA12, ABCA6, ABCB1, ABCB4, ABCB6, ABCF2, ACADVL, ACOX2, ACOXL, ACSM4, ACTG2, ACTL7A, ACVR1B, ACVR2A, ADAM21, ADAM28, ADAM30, ADAMTS3, ADCY10, ADD2, ADGRG4, ADNP2, ADSS1, AFM, AGBL2, AGT, AHI1, AHNAK2, AKAP12, AKAP7, AKAP9, ALDH2, ALDH3A1, ALG10, ALG11, ALG8, ALPK2, ALX4, AMER1, AMPD2, ANK3, ANKMY1, ANKMY2, ANKRD26, ANKRD33, ANKRD46, AOC1, AP1S1, AP2A2, AP3B1, APC, APOBEC1, APOL2, AQP8, ARAF, ARFGEF1, ARHGAP5, ARHGEF17, ARHGEF40, ARID1A, ARID2, ARPC1B, ARSJ, ASB17, ASB18, ASPM, ASTE1, ASXL1, ASXL2, ATAD5, ATF5, ATM, ATN1, ATOH1, ATOSA, ATP5F1B, ATP6V1B1, ATP8B4, ATXN10, ATXN2L, AXIN1, AXIN2, B2M, BABAM2, BAGE3, BAIAP2L1, BCL9L, BCOR, BCORL1, BHMT2, BMPR2, BRAF, BRCA2, BRD8, BRWD1, C10orf90, C17orf58, C1GALT1C1L, C1R, C1S, C1orf35, C6orf136, CA14, CABS1, CABYR, CACNA2D3, CAPN2, CAPN6, CAPN9, CAPRIN2, CARD11, CASD1, CASP4, CASP8, CASR, CBLN3, CCDC102B, CCDC110, CCDC27, CCDC28A, CCDC38, CCDC66, CCDC83, CCDC87, CCT7, CCT8L2, CD19, CD2BP2, CD58, CD93, CDC45, CDH10, CDH16, CDK12, CELSR1, CENPC, CENPH, CENPS-CORT, CEP162, CEP76, CERK, CFAP144, CFAP298, CFAP299, CFAP45, CFAP46, CFAP65, CHCT1, CHD1, CHD4, CHD9, CHEK2, CHLSN, CHPT1, CHRM3, CHRNB3, CHST2, CIBAR2, CIMIP2A, CKLF, CLASRP, CLCA4, CLCN2, CLCN4, CLGN, CLTCL1, CNBD1, CNIH1, CNKSR1, CNMD, CNTN4, CNTN6, CNTRL, COL12A1, COL24A1, COL27A1, COL28A1, COL7A1, COLGALT1, COPS7A, COPS9, COQ8A, CORT, CPAMD8, CPB2, CPEB2, CR2, CRAT, CREB3, CRTC1, CRYBA1, CRYBB1, CRYBG2, CSN3, CSNK1A1L, CST7, CTCF, CTNNA1, CTNNB1, CUL5, CYB5R4, CYC1, CYLC1, CYP11B2, CYP2R1, DACT1, DAO, DAPK1, DAZAP1, DBF4, DCDC1, DCSTAMP, DDC, DDIT3, DDX17, DDX27, DDX39A, DDX50, DEFB108B, DEFB113, DEFB136, DGKA, DHX15, DHX16, DHX29, DHX36, DHX40, DIAPH1, DISP3, DLEC1, DMAC2, DMXL2, DNAAF5, DNAH11, DNAH12, DNAH17, DNAH3, DNAH5, DNAH7, DNAH8, DNAJC7, DOCK3, DOP1B, DPM1, DQX1, DRC12, DRD3, DSEL, DTNBP1, DUSP16, DYNC1H1, DYRK4, DYSF, EAF2, EBF3, ECEL1, EDAR, EDRF1, EI24, EIF4G3, EIF5B, ELF3, ELOA, EMILIN1, ENHO, ENTPD2, EPB41L5, EPHA2, EPPK1, EPS8L3, EQTN, ERICH6, ESD, ESF1, ESRP1, ETNPPL, EVI5, EXOSC10, EZH1, F8, FAHD2A, FAHD2B, FAM171B, FAM193A, FAM227B, FANCE, FANCM, FAR2, FASTKD3, FAT1, FAT4, FBN3, FBXO15, FBXO16, FBXO21, FBXW7, FCGBP, FCN2, FEZF1, FGD3, FGFBP1, FHIP1B, FHOD3, FLNB, FLYWCH1, FMN2, FN1, FRMD4A, FRMPD1, FSHR, FYB2, GALNT11, GAPDH, GARNL3, GAS2, GCAT, GCN1, GDF5, GGNBP2, GJD2, GLA, GLB1, GLI1, GNAS, GORASP1, GPATCH3, GPR142, GPR179, GPR50, GPS2, GRHPR, GRIK2, GSPT2, GTPBP8, GUCY2C, GZMK, H2AC1, H2AC11, H2AC12, H2AC17, H2BC1, H2BC9, H3C10, H3C12, H3C13, H3C2, H3C3, H4C5, H4C8, HARS1, HASPIN, HCFC1R1, HCST, HDAC4, HDLBP, HEATR3, HEPACAM2, HEXD, HINFP, HLA-A, HLA-B, HLA-C, HMX2, HMX3, HNF1A, HNRNPA2B1, HNRNPAB, HNRNPL, HOXA1, HPS6, HSP90AB1, HSPA1L, HSPB2, HTR3C, IFFO1, IGSF1, IGSF9, IL17RB, IL18RAP, IL2RG, IL7R, ILK, ING1, INPPL1, INSM2, INTS8, INTU, INVS, IPO11, IRAK1, IRF6, ITGA2, ITGAV, ITIH1, ITSN1, JARID2, JSRP1, JUN, JUNB, KANSL1, KANSL1L, KCNA4, KCNK17, KCTD13, KCTD20, KDM2B, KDM4D, KIF20B, KIF21A, KIF22, KIF2B, KIF9, KIRREL2, KLF3, KLF5, KLHL41, KLHL42, KMT2B, KMT2D, KNL1, KNOP1, KNTC1, KRAS, KRT17, KRT222, KRTAP10-1, KRTAP10-10, KRTAP10-11, KRTAP15-1, KRTAP22-1, KRTAP4-5, KRTCAP2, KTN1, LAMA2, LAMC3, LARGE2, LARP4B, LCA5L, LCT, LGALS12, LIM2, LIMK1, LINGO4, LINS1, LRP1B, LRP2, LRRK2, LRRN3, LTBP2, LYAR, LZTS2, MACROH2A1, MAMDC4, MAN2B1, MAP2K1, MAP2K7, MAP3K12, MAP3K4, MAP7D1, MARK2, MASTL, MBD1, MBD6, MCEE, MCTP1, MDN1, MECOM, METTL27, MFN1, MGA, MGAT3, MIA, MICAL1, MICU2, MIDEAS, MINAR1, MLH1, MLH3, MMP12, MMP7, MORC1, MOV10, MOV10L1, MPHOSPH10, MRI1, MRPS5, MRTFA, MSH3, MT3, MTG1, MTIF2, MUC17, MUC2, MVK, MXRA8, MYB, MYBL2, MYEOV, MYH14, MYO1A, MYO3B, MYOCD, MYOF, MZT2B, NAT10, NBN, NCAPD3, NDUFA10, NDUFA12, NDUFAF1, NDUFAF5, NDUFAF6, NDUFS4, NEFH, NEFM, NEIL3, NEK2, NELFE, NES, NFASC, NFE2, NGRN, NIPBL, NKAPD1, NKTR, NLRC4, NLRC5, NLRP11, NLRP9, NNT, NOD2, NOL6, NOP58, NOPCHAP1, NOS3, NOSTRIN, NOVA1, NPAT, NPC1, NPC1L1, NR1H3, NR2C2AP, NRAP, NRAS, NRDC, NRM, NTAN1, NUB1, NUDCD1, NUDT2, OBSCN, OCA2, OCRL, ODAM, OLAH, OMA1, OPTN, OR10A4, OR10H2, OR10H5, OR10Z1, OR13C9, OR1K1, OR2AG2, OR2J2, OR2L5, OR2Y1, OR4K17, OR4K5, OR4M2, OR4P4, OR51E1, OR51E2, OR51S1, OR52A5, OR52E8, OR52I2, OR5AS1, OR5L2, OR6C75, OR6K6, OR6P1, OR7C1, OR8H2, OR8H3, OR8U3, OR9A2, ORC2, ORC3, OSBPL1A, OSBPL2, OSBPL3, OSMR, OTOS, OTX2, OVGP1, OXSM, PA2G4, PABPC1L, PACSIN1, PALB2, PAM, PAN3, PATJ, PAX2, PAX6, PCBP1, PCDH10, PCDH19, PCDHB1, PCDHB2, PCED1B, PCYT1A, PDCD2L, PDZD2, PEAR1, PELP1, PGBD4, PHACTR1, PHF2, PHF20L1, PHF23, PHF7, PHGR1, PHTF1, PIAS1, PIGB, PIGO, PIGT, PIK3CA, PIK3R1, PKD1L1, PKDREJ, PKLR, PKN3, PKP3, PLAGL2, PLBD1, PLCG2, PLCZ1, PLEKHA6, PLK1, PLVAP, PLXNA1, PNLDC1, PNMT, PNPLA7, POLD1, POLE2, POLM, POLQ, POLR3B, PON2, PPARG, PPIG, PPM1D, PPP1R26, PPP1R35, PPP2R3B, PPP2R5D, PRC1, PRDM2, PRKCQ, PRKDC, PRR14, PRR4, PRRC2A, PRRT2, PSKH2, PTCH1, PTCHD3, PTEN, PTH2, PTPN23, PTPRK, PUS7, PXDN, QKI, QPCT, RABGAP1, RAD17, RAD51AP1, RAD51AP2, RAD54L2, RAE1, RAI1, RANBP2, RANBP9, RB1, RBM10, RBM12, RBM28, RBM44, RBMX, REC8, REDIC1, RFX5, RGL3, RGMB, RGS3, RIMS2, RIN2, RING1, RINT1, RIPK2, RLF, RLN2, RMC1, RMDN2, RNF111, RNF128, RNF181, RNF43, RNF6, RNGTT, RP1, RPL22, RPRD1A, RPS27, RPS27L, RRS1, RTCB, RTTN, RUFY1, RUSC2, RWDD4, SACK1F, SACS, SAFB2, SALL4, SAMM50, SCAF1, SCAF11, SCAF4, SCAND3, SENP8, SEPTIN12, SERPINA11, SERPINB13, SERPINE3, SERPING1, SERPINI1, SESN2, SETD1A, SETDB1, SGO2, SHOC1, SHPRH, SIN3A, SIRT7, SLC10A6, SLC12A7, SLC16A1, SLC22A16, SLC22A4, SLC25A31, SLC25A36, SLC26A8, SLC27A3, SLC34A1, SLC35G2, SLC3A2, SLC44A3, SLC44A4, SLC46A3, SLC4A11, SLC9C1, SLCO1B3, SLITRK5, SLPI, SLTM, SMAD2, SMAD3, SMAD4, SMCP, SMPD4, SMTN, SNAPC1, SOAT1, SOX7, SOX9, SPANXC, SPANXD, SPATA31G1, SPDYC, SPECC1, SPEM1, SPEN, SPMIP4, SPPL2B, SPRR1A, SRCAP, SRRT, SSH1, STAB1, STAMBPL1, STK26, STRADA, STXBP2, SUCLG1, SULF1, SULT6B1, SUPT16H, SYCP1, SYCP2, SYNCRIP, SYNE1, SYNE2, SYNGR2, SYNJ2, TACC2, TAF15, TAF1B, TAF1C, TAF7L, TAP2, TAS2R38, TAS2R41, TAS2R42, TBPL2, TCERG1, TCF20, TCF7, TCF7L2, TCHP, TDRD1, TDRD5, TEK, TEKT1, TEP1, TEX11, TEX14, TEX15, TGIF1, TGM6, THAP9, TICAM1, TIE1, TIGD2, TIMM17A, TM6SF1, TM9SF3, TMBIM4, TMC2, TMC8, TMEM132D, TMEM201, TMEM252, TMEM255B, TMEM79, TMEM89, TMEM94, TNFAIP6, TNFRSF4, TNFRSF9, TNMD, TNP2, TNS1, TOGARAM2, TOP2A, TOP2B, TP53, TP53BP1, TP53TG5, TPTE2, TRAM1L1, TRIM29, TRIM48, TRIM51, TRIO, TRIP10, TRIP11, TRPV2, TSPAN10, TSSK2, TTF1, TTI1, TTK, TTN, TUBGCP5, UBA3, UBQLN2, UBR1, UBR2, UBR5, UBXN11, UCP2, UGT1A4, UGT1A8, ULK1, UNC13C, UNC79, UPF3A, UROC1, USHBP1, USP26, USP28, USP5, UTRN, VPS13A, VPS13B, VPS16, VPS33A, VPS35, VPS41, VWA8, WASF3, WDR25, WDR47, WDR55, WDR59, WDR72, WDR86, WEE2, WNK4, WNT1, WNT16, WRAP53, XYLT2, YIF1A, YIPF3, YLPM1, YWHAE, ZBBX, ZBTB20, ZBTB5, ZC3H13, ZC3H18, ZDHHC4, ZDHHC7, ZDHHC8, ZFP36L2, ZFP37, ZMYM6, ZNF180, ZNF184, ZNF223, ZNF235, ZNF30, ZNF44, ZNF462, ZNF483, ZNF486, ZNF540, ZNF609, ZNF616, ZNF638, ZNF683, ZNF735, ZNF79, ZNF790, ZNF791, ZNF800, ZNF804B, ZNF862, ZNF878, ZNFX1, ZNHIT2, ZNRF3, ZUP1

Column: mmc2.xlsx-ST15_WED_Genes_satus-Supplementary_Table_15_List_of_Whole_exome-derived_driver_genes_WED_reported_in_other_studies_and_the_global_CRC_landscape_driver_genes_GCLD
Genes (531): ABCA12, ABCA6, ABCB1, ABCB4, ABCB6, ABCF2, ACADVL, ACOX2, ACOXL, ACSM4, ACTG2, ACVR1B, ACVR2A, ADAM30, ADAMTS3, ADCY10, ADD2, ADGRG4, AGBL2, AHI1, AHNAK2, AKAP12, AKAP7, AKAP9, ALDH3A1, ALG8, ALPK2, ALX4, AMER1, ANK3, ANKMY1, ANKMY2, ANKRD33, ANKRD46, AOC1, AP2A2, AP3B1, APC, APOBEC1, ARAF, ARFGEF1, ARHGEF17, ARHGEF40, ARID2, ASB17, ASB18, ASPM, ASTE1, ASXL1, ASXL2, ATF5, ATM, ATN1, ATOSA, ATP8B4, AXIN1, AXIN2, BAIAP2L1, BCL9L, BCOR, BCORL1, BHMT2, BMPR2, BRD8, BRWD1, C17orf58, C1GALT1C1L, CABS1, CABYR, CAPN2, CAPN6, CAPN9, CAPRIN2, CARD11, CASP4, CASP8, CASR, CCDC38, CCDC66, CCDC87, CD19, CD2BP2, CD93, CDH10, CDH16, CDK12, CELSR1, CENPC, CEP162, CEP76, CFAP144, CFAP45, CFAP46, CFAP65, CHD9, CHLSN, CHRNB3, CHST2, CIMIP2A, CKLF, CLASRP, CLTCL1, CNBD1, CNTN4, CNTRL, COL12A1, COL24A1, COL7A1, COLGALT1, COPS7A, CPAMD8, CPB2, CPEB2, CR2, CRAT, CREB3, CRTC1, CRYBB1, CSN3, CST7, CTCF, CTNNB1, CYP2R1, DACT1, DAO, DAPK1, DAZAP1, DCDC1, DDX39A, DDX50, DEFB108B, DGKA, DHX15, DHX16, DHX36, DISP3, DLEC1, DMXL2, DNAH11, DNAH12, DNAH17, DNAH3, DNAH5, DNAH7, DNAH8, DNAJC7, DOCK3, DQX1, DRC12, DSEL, DYNC1H1, DYRK4, DYSF, EBF3, ECEL1, EI24, ENTPD2, EPPK1, ERICH6, ESRP1, ETNPPL, EXOSC10, EZH1, F8, FAHD2A, FAM193A, FANCE, FANCM, FAR2, FASTKD3, FAT1, FAT4, FBN3, FBXO15, FBXW7, FCGBP, FGFBP1, FHIP1B, FHOD3, FLNB, FMN2, FN1, FRMD4A, FRMPD1, GARNL3, GCAT, GCN1, GJD2, GLA, GLI1, GNAS, GORASP1, GPR142, GPR179, GRHPR, GRIK2, GUCY2C, GZMK, HEPACAM2, HLA-A, HLA-C, HMX2, HMX3, HNF1A, HNRNPL, HOXA1, HPS6, HSPA1L, HTR3C, IGSF1, IL18RAP, IL2RG, IL7R, ILK, ING1, INPPL1, INVS, IRAK1, IRF6, ITGA2, ITIH1, ITSN1, JARID2, JUNB, KANSL1, KANSL1L, KCNA4, KCTD13, KDM2B, KIF20B, KIF21A, KIF22, KIF2B, KIF9, KLF3, KLHL42, KMT2B, KMT2D, KNOP1, KRAS, KRTAP10-1, KRTAP15-1, KRTCAP2, KTN1, LAMA2, LAMC3, LARP4B, LCT, LGALS12, LINGO4, LRP1B, LRP2, LRRK2, LTBP2, LZTS2, MAMDC4, MAN2B1, MAP2K1, MAP3K4, MAP7D1, MARK2, MBD6, MCTP1, MGA, MGAT3, MLH3, MMP12, MMP7, MTG1, MUC17, MUC2, MXRA8, MYBL2, MYH14, MYO1A, MYO3B, MYOCD, MYOF, MZT2B, NAT10, NBN, NCAPD3, NEFH, NES, NFASC, NFE2, NIPBL, NLRC4, NLRC5, NLRP11, NLRP9, NNT, NOD2, NOL6, NOPCHAP1, NOS3, NOSTRIN, NOVA1, NPAT, NPC1, NPC1L1, NRAP, NRDC, NUB1, NUDCD1, OCA2, OCRL, OLAH, OR10A4, OR10H2, OR10H5, OR2AG2, OR2J2, OR4K17, OR4K5, OR4M2, OR51E1, OR51E2, OR51S1, OR52A5, OR52E8, OR6C75, OR6K6, OR8H2, OR9A2, OSBPL1A, OSBPL3, OSMR, OTX2, OVGP1, OXSM, PA2G4, PACSIN1, PALB2, PAN3, PATJ, PAX6, PCDH10, PCDH19, PCDHB2, PDZD2, PEAR1, PELP1, PGBD4, PHACTR1, PHF2, PHF20L1, PHF23, PIGO, PIK3CA, PIK3R1, PKDREJ, PLAGL2, PLCG2, PLCZ1, PLK1, PLVAP, PLXNA1, PNLDC1, PNPLA7, POLD1, POLM, POLQ, PPARG, PPIG, PPM1D, PPP2R3B, PRC1, PRKCQ, PRRC2A, PRRT2, PSKH2, PTCH1, PTPN23, PTPRK, PXDN, QPCT, RAD54L2, RAI1, RANBP2, RBM12, RBM28, RBM44, RLF, RLN2, RNF181, RNF43, RNF6, RNGTT, RP1, RPRD1A, RRS1, RTCB, RTTN, RUFY1, RUSC2, RWDD4, SACS, SALL4, SCAF1, SCAF11, SCAF4, SCAND3, SERPINA11, SERPINE3, SETD1A, SETDB1, SHPRH, SIN3A, SLC10A6, SLC12A7, SLC16A1, SLC22A16, SLC25A36, SLC27A3, SLC34A1, SLC35G2, SLC46A3, SLC4A11, SLITRK5, SLTM, SMAD2, SMAD4, SMPD4, SMTN, SOAT1, SOX9, SPANXC, SPATA31G1, SPECC1, SPMIP4, SRCAP, STXBP2, SULF1, SULT6B1, SUPT16H, SYCP2, SYNCRIP, SYNE2, SYNJ2, TACC2, TAF15, TAF1C, TAF7L, TAP2, TAS2R38, TAS2R41, TAS2R42, TBPL2, TCERG1, TCF20, TCHP, TDRD1, TDRD5, TEKT1, TEP1, TEX14, TEX15, TGIF1, THAP9, TICAM1, TIE1, TM6SF1, TMC2, TMC8, TMEM132D, TMEM255B, TMEM79, TMEM94, TNFRSF9, TNP2, TNS1, TOP2A, TP53, TP53BP1, TRIM29, TRIP10, TRIP11, TSPAN10, TUBGCP5, UBQLN2, UBR2, UBR5, UBXN11, ULK1, UNC13C, UNC79, UPF3A, UROC1, USP26, USP28, UTRN, VPS13A, VPS16, VPS41, VWA8, WASF3, WDR59, WDR72, WDR86, WEE2, WNK4, WNT16, WRAP53, XYLT2, YIPF3, YLPM1, ZBTB20, ZC3H18, ZDHHC4, ZDHHC7, ZFP36L2, ZFP37, ZMYM6, ZNF180, ZNF223, ZNF235, ZNF30, ZNF44, ZNF462, ZNF483, ZNF540, ZNF609, ZNF616, ZNF638, ZNF79, ZNF790, ZNF862, ZNFX1, ZNHIT2, ZNRF3

Column: mmc2.xlsx-ST16_TD_Genes_statu-Supplementary_Table_16_List_of_25_Transcriptome_derived_Driver_genes_reported_in_other_studies_and_global_study_of_CRC
Genes (25): AOC1, AQP8, ASPM, ATN1, COL12A1, DBF4, DDIT3, IRAK1, MMP12, MMP7, MYBL2, NEK2, PHGR1, PLAGL2, PUS7, RIPK2, RRS1, SLC3A2, SLCO1B3, SOX9, SULF1, TGIF1, TTK, UGT1A8, ZNF486

Column: mmc2.xlsx-ST17_13_Genes_status-Supplementary_Table_17_List_of_13_common_Driver_genes_among_the_variant_and_transcriptomic_data_reported_previously_but_not_in_global_data
Genes (13): AOC1, ASPM, ATN1, COL12A1, IRAK1, MMP12, MMP7, MYBL2, PLAGL2, RRS1, SOX9, SULF1, TGIF1

Column: mmc2.xlsx-ST18_Second_Hit_Drivers-Supplementary_Table_18_List_of_18_Driver_genes_that_matched_with_global_landscape_and_with_Second_hits
Genes (18): ANK1, APC, ARID1A, ATM, AXIN1, BCL9L, HLA-C, KMT2B, KMT2C, MSH2, NLRC5, RGS12, SMAD2, SMAD4, TCF12, TP53, ZFP36L2, ZNRF3

Column: mmc2.xlsx-ST19_Second_hit_in_53_DG-Supplementary_Table_19_List_of_Other_driver_genes_N_53_with_second_hits_in_our_cohort
Genes (53): AMER1, ANKRD11, ARID2, ASXL1, ASXL2, BCL9, CASP8, CDKN1C, CHD2, CLUH, CREBBP, CSMD3, CUL4A, ERBB3, ERBB4, FAT4, FKBP9, FOXP1, GNAS, IDH1, IL7R, IRF1, KRAS, MET, MITF, MYH11, MYO10, NBEA, NIN, NR4A3, PAN3, PLK1, PLXNB2, POLE, POLG, POPDC3, PPP6C, PRDM16, PRDM2, PTPN11, RET, ROBO2, SACK1B, SAP130, SIN3A, TBC1D8, TBK1, TCF3, TCF7L2, TOP1, WNK2, ZC3H13, ZC3H4

Column: mmc2.xlsx-ST21_Unique_2nd_hits_DG-Supplementary_Table_21_List_of_top_10_genes_with_Second_hits_identified_in_our_cohort
Genes (10): ADGRV1, CEP350, DUOX2, HELZ2, LAMA5, LRP1, OBSCN, PAPPA2, SLC8A3, TTN
